Source: Rummagene, which extracts columns of genes from supplementary tables. Genes are given as human symbols even where the study used another organism, and not in the table's order.

Genes (49): AKT2, ARID4B, ATXN1, BACE1, BCL2, BCL2L1, BCL2L11, BMI1, BMPR2, CCND2, CDKN1A, CUL5, DNMT1, ESR1, EZH2, FBXW7, FGA, FGB, FGG, FOXO1, GSK3B, HIPK3, HMGA2, IGF1R, IMPDH1, ITGB1, ITGB3, KAT2B, MCL1, MTOR, MXD1, MYC, MYCN, MYLIP, NCOA3, PDCD4, PRMT5, PTEN, RECK, SMAD4, SNAI2, SOCS1, TGFB1, TGFBR1, THBS1, TLR2, TNFRSF10B, TP53, VEGFA
Column: CTM2-11-e435-s001.xlsx-string-kmeans-clusters-protein_name
Caption: Supporting Information  Click here for additional data file

Paper: PMC8287979
